Paper: PMC9576354
Gene lists read by software from the paper's tables and supplementary files (Rummagene). Names were converted to human gene symbols, whatever the organism studied; row order is not kept.

Column: CIN2022-9752003.nxml--30D; CIN2022-9752003.nxml--100D; CIN2022-9752003.nxml--500D; CIN2022-9752003.nxml--1000D
Caption: and 1000. The means obtained by these algorithms are recorded, as shown in Tables 5–**8**  Test results of different algorithms for F1–F13 (Dim = 1000)F1F2F3F4F5F6F7F8F9F10F11F12F13
Genes (10): ATP5PF, F10, F11, F12, F2, F3, F5, F7, F8, F9
